Source: Rummagene, which extracts columns of genes from supplementary tables. Genes are given as human symbols even where the study used another organism, and not in the table's order.

Genes (14): MT-ND1, MT-ND2, MT-ND3, MT-ND4, MT-ND4L, MT-ND5, MT-ND6, NDUFS1, NDUFS2, NDUFS3, NDUFS7, NDUFS8, NDUFV1, NDUFV2
Column: ijms-25-13421.nxml-Table_1-Insects; ijms-25-13421.nxml-Table_1-Mammals; ijms-25-13421.nxml-Table_1-Unnamed_5

Genes (9): MT-ND1, MT-ND2, MT-ND3, MT-ND4, MT-ND4L, MT-ND5, MT-ND6, NDUFS7, NDUFS8
Column: ijms-25-13421.nxml-Table_1-Unnamed_4

Paper: PMC11677225
